Paper: PMC6669018
Source: Rummagene, which extracts columns of genes from supplementary tables. Genes are given as human symbols even where the study used another organism, and not in the table's order.

Column: aax0396_Data_file_S5.xlsx-ORs_above_90th_percentile-Unnamed_12
Caption: Data file S5
Genes (66): OR10A6 OR10G3 OR10G7 OR10H5 OR10K1 OR10K2 OR11G2 OR13A1 OR1A1 OR1D2 OR2AG1 OR2AG2 OR2AJ1 OR2AT4 OR2B11 OR2G6 OR2L5 OR2M2 OR2M3 OR2M4 OR2T10 OR2T2 OR2V1 OR2V2 OR3A3 OR4D1 OR4D10 OR4D9 OR4E2 OR4K13 OR4K14 OR4K17 OR4K2 OR4M1 OR51E1 OR51E2 OR51G2 OR52A1 OR52A5 OR5A1 OR5A2 OR5AN1 OR5AU1 OR5H1 OR5K1 OR5M3 OR5M9 OR5T1 OR6B1 OR6C2 OR6C4 OR6F1 OR6N1 OR7A10 OR7A5 OR7C1 OR7D4 OR7E24 OR8B3 OR8B8 OR8D1 OR8H2 OR8J3 OR8K3 OR9G4 OR9I1

Column: aax0396_Data_file_S5.xlsx-ORs_below_10th_percentile-Unnamed_12
Caption: Data file S5
Genes (64): OR10C1 OR11H1 OR11H2 OR12D2 OR12D3 OR13C4 OR13C8 OR13D1 OR13F1 OR13H1 OR1A2 OR1E2 OR1F1 OR1K1 OR1S2 OR2AK2 OR2B2 OR2G2 OR2J2 OR2J3 OR2M5 OR2M7 OR2T29 OR2T5 OR4A5 OR4B1 OR4C13 OR4C16 OR4C3 OR4C5 OR4F21 OR4F5 OR4M2 OR4S1 OR4X1 OR4X2 OR51A2 OR51B6 OR51I2 OR51V1 OR52B4 OR52K2 OR52M1 OR5AK2 OR5B17 OR5D16 OR5F1 OR5H2 OR5J2 OR5K3 OR5K4 OR5M11 OR5V1 OR6C65 OR6C68 OR6Q1 OR6V1 OR6X1 OR7G3 OR8B4 OR8D2 OR8I2 OR8K1 OR8S1

Column: aax0396_Data_file_S5.xlsx-ORs_below_50th_percentile-Unnamed_1
Caption: Data file S5
Genes (110): OR10A4 OR10A7 OR10C1 OR10T2 OR10W1 OR10X1 OR11H1 OR11H2 OR11H6 OR12D2 OR12D3 OR13C4 OR13C8 OR13D1 OR13F1 OR13H1 OR14A16 OR14A2 OR14C36 OR1A2 OR1B1 OR1E1 OR1E2 OR1F1 OR1K1 OR1L3 OR1S2 OR2A2 OR2AE1 OR2AK2 OR2B2 OR2G2 OR2J2 OR2J3 OR2L8 OR2M5 OR2M7 OR2T12 OR2T29 OR2T3 OR2T34 OR2T35 OR2T5 OR2T8 OR4A16 OR4A5 OR4B1 OR4C12 OR4C13 OR4C16 OR4C3 OR4C46 OR4C5 OR4C6 OR4F21 OR4F5 OR4K15 OR4L1 OR4M2 OR4N4 OR4S1 OR4X1 OR4X2 OR51A2 OR51B6 OR51F1 OR51I2 OR51V1 OR52B4 OR52B6 OR52H1 OR52K2 OR52M1 OR52R1 OR56B1 OR5AK2 OR5B17 OR5B21 OR5D13 OR5D16 OR5D18 OR5F1 OR5H2 OR5H6 OR5I1 OR5J2 OR5K3 OR5K4 OR5M11 OR5M8 OR5T3 OR5V1 OR6B3 OR6C65 OR6C68 OR6C74 OR6K6 OR6M1 OR6Q1 OR6S1 OR6V1 OR6X1 OR7G3 OR8B4 OR8D2 OR8I2 OR8K1 OR8S1 OR8U3 OR9Q1

Column: aax0396_Data_file_S3.xlsx-Human_NC-Unnamed_1
Caption: Data file S3
Genes (390): OR10A2 OR10A3 OR10A4 OR10A5 OR10A6 OR10A7 OR10AC1 OR10AD1 OR10AG1 OR10C1 OR10D3 OR10G2 OR10G3 OR10G4 OR10G6 OR10G7 OR10G8 OR10G9 OR10H1 OR10H2 OR10H3 OR10H4 OR10H5 OR10J1 OR10J4 OR10J5 OR10K1 OR10K2 OR10P1 OR10Q1 OR10R2 OR10S1 OR10T2 OR10V1 OR10W1 OR10X1 OR10Z1 OR11G2 OR11H1 OR11H2 OR11H4 OR11H6 OR11H7 OR11L1 OR12D1 OR12D2 OR12D3 OR13A1 OR13C2 OR13C3 OR13C4 OR13C5 OR13C8 OR13C9 OR13D1 OR13F1 OR13G1 OR13H1 OR13J1 OR14A16 OR14A2 OR14C36 OR14I1 OR14K1 OR14L1 OR1A1 OR1A2 OR1B1 OR1C1 OR1D2 OR1D4 OR1D5 OR1E1 OR1E2 OR1F1 OR1G1 OR1I1 OR1J1 OR1J2 OR1J4 OR1K1 OR1L1 OR1L3 OR1L4 OR1L6 OR1L8 OR1M1 OR1N1 OR1N2 OR1Q1 OR1R1 OR1S1 OR1S2 OR2A1 OR2A12 OR2A14 OR2A2 OR2A25 OR2A4 OR2A42 OR2A5 OR2A7 OR2AE1 OR2AG1 OR2AG2 OR2AJ1 OR2AK2 OR2AP1 OR2AT4 OR2B11 OR2B2 OR2B6 OR2B8 OR2C1 OR2C3 OR2D2 OR2D3 OR2F1 OR2F2 OR2G2 OR2G3 OR2G6 OR2I1 OR2J2 OR2J3 OR2K2 OR2L13 OR2L2 OR2L3 OR2L5 OR2L8 OR2M2 OR2M3 OR2M4 OR2M5 OR2M7 OR2S2 OR2T1 OR2T10 OR2T11 OR2T12 OR2T2 OR2T27 OR2T29 OR2T3 OR2T33 OR2T34 OR2T35 OR2T4 OR2T5 OR2T6 OR2T7 OR2T8 OR2V1 OR2V2 OR2W3 OR2Y1 OR2Z1 OR3A1 OR3A2 OR3A3 OR4A15 OR4A16 OR4A47 OR4A5 OR4B1 OR4C11 OR4C12 OR4C13 OR4C15 OR4C16 OR4C3 OR4C46 OR4C5 OR4C6 OR4D1 OR4D10 OR4D11 OR4D2 OR4D5 OR4D6 OR4D9 OR4E1 OR4E2 OR4F15 OR4F17 OR4F21 OR4F5 OR4F6 OR4K1 OR4K13 OR4K14 OR4K15 OR4K17 OR4K2 OR4K3 OR4K5 OR4L1 OR4M1 OR4M2 OR4N2 OR4N4 OR4N5 OR4P4 OR4Q2 OR4Q3 OR4S1 OR4S2 OR4X1 OR4X2 OR51A2 OR51A4 OR51A7 OR51B2 OR51B4 OR51B5 OR51B6 OR51C1 OR51D1 OR51E1 OR51E2 OR51F1 OR51F2 OR51G1 OR51G2 OR51I1 OR51I2 OR51L1 OR51M1 OR51Q1 OR51S1 OR51T1 OR52A1 OR52A5 OR52B2 OR52B4 OR52B6 OR52D1 OR52E1 OR52E2 OR52E4 OR52E5 OR52E6 OR52E8 OR52H1 OR52I1 OR52I2 OR52J3 OR52K1 OR52K2 OR52L1 OR52M1 OR52N1 OR52N2 OR52N4 OR52N5 OR52P1 OR52R1 OR52W1 OR56A1 OR56A3 OR56A4 OR56A5 OR56B1 OR56B2 OR56B4 OR5A1 OR5A2 OR5AC2 OR5AK2 OR5AL1 OR5AN1 OR5AP2 OR5AR1 OR5AS1 OR5AU1 OR5B12 OR5B17 OR5B2 OR5B21 OR5B3 OR5BS1 OR5C1 OR5D13 OR5D14 OR5D16 OR5D18 OR5D3 OR5F1 OR5H1 OR5H14 OR5H15 OR5H2 OR5H6 OR5I1 OR5J2 OR5K1 OR5K2 OR5K3 OR5K4 OR5L1 OR5L2 OR5M1 OR5M10 OR5M11 OR5M3 OR5M8 OR5M9 OR5P2 OR5P3 OR5T1 OR5T2 OR5T3 OR5V1 OR5W2 OR6A2 OR6B1 OR6B2 OR6B3 OR6C1 OR6C2 OR6C3 OR6C4 OR6C6 OR6C65 OR6C68 OR6C70 OR6C74 OR6C75 OR6C76 OR6F1 OR6J1 OR6K2 OR6K3 OR6K6 OR6M1 OR6N1 OR6N2 OR6P1 OR6Q1 OR6S1 OR6T1 OR6V1 OR6X1 OR6Y1 OR7A10 OR7A17 OR7A5 OR7C1 OR7C2 OR7D2 OR7D4 OR7E24 OR7G1 OR7G2 OR7G3 OR8A1 OR8B12 OR8B2 OR8B3 OR8B4 OR8B8 OR8D1 OR8D2 OR8D4 OR8G1 OR8G3 OR8G5 OR8H1 OR8H2 OR8H3 OR8I2 OR8J1 OR8J2 OR8J3 OR8K1 OR8K3 OR8K5 OR8S1 OR8U1 OR8U3 OR9A2 OR9A4 OR9G1 OR9G4 OR9H1 OR9I1 OR9K2 OR9Q1 OR9Q2

Column: aax0396_Data_file_S4.xlsx-OGGs-humanOR_nomenc
Caption: Data file S4
Genes (50): OR10D3 OR10J5 OR10S1 OR10Z1 OR11H6 OR13A1 OR13C8 OR13G1 OR13J1 OR2A5 OR2AT4 OR2B11 OR2K2 OR2T6 OR4D5 OR4D6 OR4E2 OR4F15 OR4K2 OR4K5 OR4N5 OR51D1 OR51E1 OR51E2 OR51F2 OR51G2 OR51M1 OR51S1 OR51T1 OR52B2 OR52B6 OR5A1 OR5AR1 OR5C1 OR6A2 OR6B1 OR6C74 OR6F1 OR6K2 OR6K3 OR6K6 OR6N1 OR6N2 OR6S1 OR6X1 OR6Y1 OR8B4 OR8B8 OR8D4 OR8U3
